Gene lists read by software from the paper's tables and supplementary files (Rummagene). Names were converted to human gene symbols, whatever the organism studied; row order is not kept.

Genes (159): SLC2A4 FOSL2 FDX1 LCN2 LIPT1 SYT4 DLAT BANK1 OGN CLCN2 GLS GLIS1 COL7A1 CCL20 CYP2D6 AKR1C2 AXIN1 KLK3 DCXR GLUL MMP11 POF1B KIF4A RRM2 GPR161 HELQ RNF185 CXCL14 TMEM132A KLF10 VWF FASN ATP7B NOD2 BGN LIAS PLS3 RACGAP1 SSTR1 CDKN3 RNASE2 SRC HDAC9 ARMCX1 SRD5A2 AHSG MMP7 TNF SIM2 TSC1 DHX58 VIM CYCS ALOX12 USH1C BNIP3 SFRP4 LZTR1 CAT TMSB4X NUDT15 CD38 ZNF536 OGT ASNS ZC3HAV1L ALDH1A2 FEV MYC TRIM14 SERPINB5 SCARA5 QSOX1 UBXN10 ATCAY AEN TNFRSF1A TLR8 FUS SPP1 CSRP1 KRT13 ARIH2 CCL24 FPGS NUAK1 IPMK SPARCL1 CASP8 TFRC STAB1 FAM171B C19orf33 TPT1 GPX4 CHMP4C SPMIP4 ALCAM CDKN2A NPEPL1 ALB APOE ACSL3 CLCN6 CHST13 ROBO1 MMP1 PLK1 CAD VPS4A TFF3 DBT PAX1 GSDMB CDK5RAP3 CCL26 FAM107A ERLIN2 ALDH2 ADH5 FREM2 PDHB KNDC1 ADAMTS14 MAP7D3 MMP24 MMP26 LMO7 CYLD IDH2 HECW2 TPX2 POLM NCF4 CENPA MXD3 CBX2 SCNN1A SELL ZWINT BCL2 PDGFC PDHA1 RSPO2 CSF3R EPHA10 DDX17 CDKN2C DUOXA1 SPZ1 BCAT2 PILRB ALDOC PYCR1 GNB4 BCL2L11 TMEM100 PLCG1 FBXO6
Column: 12672_2025_3294_MOESM4_ESM.xlsx-之前模型系数排序_2-Unnamed_4

Paper: PMC12311075
